Gene lists read by software from the paper's tables and supplementary files (Rummagene). Names were converted to human gene symbols, whatever the organism studied; row order is not kept.

Genes (16): CCNE1 DEK HIPK2 HRAS MAD1L1 MECOM MN1 MYC MYCL NOTCH3 PAK1 RB1 SOX5 TERT TP73 ZMYND8
Column: pone.0030996.pdf-1-Known

Paper: PMC3280266
